Gene lists read by software from the paper's tables and supplementary files (Rummagene). Names were converted to human gene symbols, whatever the organism studied; row order is not kept.

Genes (18): CNTFR, DUSP15, ASPNAT, POU3F2, SHISA9, MUC16, EFHD1, KCNG1, CLIC3, HS3ST2, MYPN, SOWAHA, GALNT16, COXFA4L3, TMPRSS3, NTRK3, SEMA3D, CLDN9
Column: tau-14-09-2481.nxml-Table_1-Characteristics

Paper: PMC12541496
